Gene lists read by software from the paper's tables and supplementary files (Rummagene). Names were converted to human gene symbols, whatever the organism studied; row order is not kept.

Genes (457): SCUBE3, TMC7, GPR176, CHST2, LIFR, KIF13A, HLA-F, FHL1, SMAD9, CARMIL1, GPR143, DOCK4, CYP27A1, SMCO3, TRAPPC6A, MATN3, P4HA3, ELK3, GNPTAB, PTTG1IP, MEX3D, DNAH9, TCF3, ARSJ, BTN3A1, PDGFRA, CGAS, LOXL3, OXCT2, CD63, ST3GAL6, ACTC1, ANKRD65, PRDM7, ARHGEF4, HIBADH, DIPK1C, ANGPTL2, ESYT3, HLA-A, SNCA, LRRC20, PYURF, TBC1D14, PRMT2, ITGA5, FBXO7, TMEM60, PLEKHG2, ID1, C5orf22, NECTIN1, OSBPL1A, ZBTB7C, CNKSR1, TTC23L, ZSCAN21, SIAH1, HSD17B14, LTBP2, SLC11A2, TBCA, MYO10, FBLN1, CABLES1, EGLN1, CLIC6, CORO2A, ADAMTS5, GRK5, TBC1D7, PCOLCE2, RPS6KA5, DTNBP1, JAM3, GANC, RUNX2, MITF, STMN2, NPR3, AHCYL2, SLC24A3, FAM219B, ARV1, NPY1R, RPH3A, HTR2A, NEU1, SSC5D, MRPS33, MSRB2, VCL, SIRT5, GALNT3, GLMP, CC2D2A, TGFB3, PXDN, SETD4, BPHL, FLRT2, STARD10, PLA2G4C, DERA, TMEM129, OARD1, TRIM63, PPM1H, FSCN1, RGS20, ZNF789, PCBP4, PFKFB2, MXI1, ABCB5, IFT81, TMEM14C, LHFPL1, ITPKA, MDFI, ZNF106, CITED4, MKI67, ITGB3, SLC45A1, FAM171A1, SMTN, ANGPTL1, HADH, PPP1R13L, CNKSR3, PPP1R9A, PLEKHF2, CDKN2A, CHP1, SACS, SAGE1, AQP1, DPYSL3, CSTB, CHCHD6, MLANA, RHOBTB3, MSH3, BACE2, ZNF695, KLHL38, ST8SIA6, IMMP2L, CAPN3, ARHGAP23, CITED1, PRKAR1B, PRRX2, BMERB1, SMIM29, GRB7, TRPM1, SLC7A5, DZIP1, PCNX2, MOB3B, MCC, FAM151B, MAP3K4, HBP1, LOXL1, CXCL14, SDCBP, PHACTR1, FBXO33, PDGFRB, CDC42EP2, SLC19A2, RAB7B, ADAMTS9, MLPH, TPK1, GJA5, TMEM47, RNF217, HEXA, GLI2, MYO5A, EGR3, PSME4, LPAR4, SHB, PDLIM7, A4GALT, UGGT1, ZFYVE16, IL27RA, TMEM128, ANXA5, MMP28, COX7C, IGSF9B, ADAM33, TYR, COL4A2, TDRD7, TMBIM4, TMEM140, MYBL2, CLMP, SPEG, AFAP1L2, NUDT6, MICAL2, ADIPOR2, SEMA3A, PIGY, INAVA, MRPL44, DCDC2, FOXF1, COL4A1, SPRED3, EFCAB5, NME5, NACAD, FERMT2, GCNT2, ATP6V1B2, FGFR1, SLC3A2, C6orf141, KCNN2, LAMA3, COL12A1, ATP2B1, PIGB, LRRN4CL, C1GALT1, IRF4, NID1, BMAL2, DLK2, SAPCD2, WNT7B, TFAP2A, STK32A, BGN, MCOLN3, MAP3K20, MRGPRF, TPM2, FERMT1, QPCT, STC2, NDRG4, BTN2A2, ATP6V1G1, NDUFS4, LCTL, SEMA3G, COL7A1, MAP1A, FMC1, HACL2, TCF4, UHRF1, NDUFC1, BTD, CCL28, RAPGEF5, PODXL, NOAZFP, BMP2, VEGFB, CLTRN, ZMIZ1, IRX6, ELN, GAPDHS, BBS4, CPEB2, SMAGP, PGRMC2, PPT2, PALM2AKAP2, AKR1C2, LYPLAL1, CD24, PMEL, CTSF, TTC7B, MYOM3, TRAF3IP2, GAP43, TAX1BP1, DUSP5, CA5B, SYT12, FZD7, ANK3, MYT1, HSF4, SLC16A14, NOTCH3, FNDC3B, EXOC2, GYG2, B4GALNT1, EPS8, RTP4, REEP1, TSPAN5, GMPR, TMEM117, MRC2, SNAI1, APCDD1L, ANO1, RAP1GAP2, TWIST2, ZCCHC9, TSPAN11, OSBP2, TSPAN13, SRPX2, PLA2R1, PROCR, PLEKHG3, KGD4, CEMIP, KLHL23, C15orf61, LARGE2, ST6GALNAC4, COMMD4, S1PR5, CCN2, RGS16, SVEP1, PPP1R21, PLXNA4, ECE1, MREG, TMEM100, BMP6, TMEM14B, LGALS3, CRACD, MOSPD1, TCEAL8, HSD17B8, STX3, ARHGEF16, KMT5A, MNMIP1, KCNA2, CERT1, CHN1, CCNDBP1, KITLG, CRISPLD2, TM7SF3, GPNMB, SPATA9, HACD3, SLC35B2, TRPS1, OSMR, UBE2QL1, ZMYND12, CA14, CYP2U1, SETD9, BCAM, TATDN3, FAM167B, NR4A1, LPAR1, SCARA5, NET1, RFX2, PDLIM1, PLCE1, RGS12, AMOTL1, SDC1, EDNRB, GET1, PDCD6, SCIN, THBS1, OAF, COMP, VXN, SH2B3, MORC3, KYAT3, PALMD, SHROOM2, RPS27L, RASSF3, CRYL1, LAYN, WNT2B, PAX3, TMEM87B, NUDT12, AQP3, SLC20A1, CRLF1, KIAA0040, NGEF, VASH2, ABI3BP, CUTA, ADHFE1, PPA2, NFASC, TFAP2C, PODNL1, CCNG1, HPCAL4, TIMP1, SPSB4, BHLHA15, COL9A3, SEC14L2, MUC5B, LRFN4, PAM, TESK2, PTN, DUSP22, EMID1, KAT5, DCT, DUSP3, UFC1, TRIM2, PCSK5, SERPINE1, GLIS3, CFAP410, NGFR, CRTAP, NENF, ID3, OTUD7B, TSPAN10, UBL3, KCNK5, RAB27A, NSG1, KIF5A, FBLN2, ST6GALNAC2, KCNJ13, ITIH5, AARD, GREM1
Column: 41467_2020_15726_MOESM7_ESM.xlsx-Data_S4-Supplementary_Data_4_Genes_differentially_expressed_q_0_01_in_CYT-matched_melanoma_tumours_with_low_vs_high_HLA-A_transcript_expression
Caption: expressing tumors revealed 530 differentially expressed genes (q < 0.01) (Fig. 3C; Supplementary Data **4**)  Supplementary Data 4

Paper: PMC7171183
